Paper: PMC5141637
Source: Rummagene, which extracts columns of genes from supplementary tables. Genes are given as human symbols even where the study used another organism, and not in the table's order.

Column: 12885_2016_Article_2980.nxml--PDE_subtype
Caption: in immunohistochemical biopsies revealed a difference between CTRL patients and CRN patients for PDE3A, **1**  Immunohistochemical quantification dataPDE3APDE3BPDE4APDE4BaPDE4CPDE4DPDE5A
Genes (7): PDE4B, PDE5A, PDE3A, PDE4A, PDE3B, PDE4C, PDE4D
